Paper: PMC9734219
Gene lists read by software from the paper's tables and supplementary files (Rummagene). Names were converted to human gene symbols, whatever the organism studied; row order is not kept.

Column: 428_2022_Article_3406.nxml--Mean_SD_value
Caption: 0.0016, and DLL3 (p = 0.0064) in cases that relapsed during the follow-up (Table **2**)  Gene expression levels according to the follow up status in 30 treatment-naïve casesYAP1MYCLASCL1POU2F3DLL3INSM1NEUROD1NOTCH1
Genes (8): POU2F3, MYCL, YAP1, INSM1, DLL3, NEUROD1, NOTCH1, ASCL1
